Paper: PMC7534351
Gene lists read by software from the paper's tables and supplementary files (Rummagene). Names were converted to human gene symbols, whatever the organism studied; row order is not kept.

Column: IENZ_35_1819260.nxml--Kinase
Caption: against a 30-kinase panel belonging to different kinase families. The results are illustrated in **Table 2**  Kinase profiling of compound 1zb (1 µM) against a 30-kinase panel. The results are expressed as mean %inhibition ± SEMABLALKA-RAFAurora-AB-RAFwtBTKDMPKEGFRErbB2ErbB4FLT3FMSJAK1JAK2JNK1(α1)KDRcKITLCKMEK1MEK2mTORPDGFRβPI3KαPI3K-C2αROSSrc(T341M)STK33TRKAVRK1V600E-B-RAF
Genes (17): ALK, ARAF, BTK, CSF1R, DMPK, EGFR, FLT3, JAK1, JAK2, KDR, LCK, MAP2K1, MAP2K2, NTRK1, ROS1, STK33, VRK1
